Paper: PMC7801436 (part 2 of 2)
Gene lists read by software from the paper's tables and supplementary files (Rummagene). Names were converted to human gene symbols, whatever the organism studied; row order is not kept.

Column: 41467_2020_Article_20509.nxml--Gene_name
Caption: A full quarter of rhythmic ubiquitinated proteins harbored more than one oscillating site (**1**)  Ubiquitination clusters with potential regulatory circadian functionsSLC7A5 (LAT1)SLC16A1 (MCT1)LAYNEPB41L5MYH9RTN4 (NOGO)ABHD17BSLC3A2 (MDU1)SLC7A11 (xCT)PCNPSCRIB (LAP4)PLXNB2TOM1VLDLRH2AFYSLC20A1 (GLVR1, PIT1)KSR1HAS2SMARCD2TAX1BP1 (T6BP)SLC20A2 (GLVR2, PIT2)HSP90AB1 (HSP90B)SLC12A2 (NKCC1)PCDHB5PPAP2B (LPP3)SCAMP1
Genes (14): ABHD17B EPB41L5 HAS2 KSR1 LAYN MACROH2A1 MYH9 PCDHB5 PCNP PLXNB2 SCAMP1 SMARCD2 TOM1 VLDLR

Column: 41467_2020_20509_MOESM4_ESM.xlsx-G_-_DDA_peptide_titration-Gene_names
Caption: we evaluated DIA method settings for best performance in single-shot diGly experiments (Supplementary Data **1**)  Supplementary Data 1
Genes (2191): AAAS AAMP AAR2 AARS1 AASDH ABCA13 ABCA3 ABCC1 ABCC12 ABCC4 ABCD3 ABCE1 ABCF2 ABHD17A ABHD2 ABHD3 ABRAXAS2 ACBD3 ACBD5 ACLY ACP1 ACSL4 ACTR10 ACTR2 ACTR3 ACTR6 ADAR ADAT1 ADCY10 ADCY3 ADCY9 ADCYAP1R1 ADD3 ADH5 ADRM1 ADSL ADSS2 AFF4 AGAP3 AGR3 AHCY AHNAK AHSA1 AIFM1 AIMP1 AIMP2 AK2 AKAP12 AKR1B1 ALCAM ALDH18A1 ALDH3A2 ALDOA ALDOC ALKBH5 ALYREF AMBRA1 AMD1 AMFR AMOT ANAPC5 ANAPC7 ANKFY1 ANKRD13A ANKRD26 ANKRD46 ANKRD54 ANP32A ANP32B ANP32E ANTXR1 ANTXR2 ANXA11 ANXA2 ANXA5 ANXA6 AP1AR AP1B1 AP1G1 AP1M1 AP2A2 AP2B1 AP2M1 AP2S1 AP3D1 APBB1 APEH APEX1 APEX2 API5 APIP APLP2 APOL2 APRT ARCN1 ARF6 ARHGAP22 ARHGAP6 ARHGDIA ARHGEF7 ARID2 ARID3A ARIH1 ARL14EP ARL15 ARL3 ARL4D ARL5B ARL6IP1 ARL6IP4 ARL6IP5 ARL8A ARL8B ARPC1A ARPC1B ARPC3 ASCC3 ASF1A ASH2L ASNS ASNSD1 ASPG ASPH ASPNAT ASXL2 ATAD1 ATF2 ATIC ATL2 ATOX1 ATP11A ATP13A1 ATP13A3 ATP1A1 ATP1B3 ATP2A2 ATP2B1 ATP2B4 ATP2C1 ATP5F1B ATP5MJ ATP5MK ATP6V0A2 ATP6V0D1 ATP6V1A ATP6V1E1 ATP6V1F ATP7A ATP7B ATP9A ATPAF1 ATXN10 ATXN2L ATXN3 AUP1 AURKB B4GAT1 B9D1 BABAM2 BAG1 BAG2 BANF1 BAX BAZ1A BAZ1B BBS2 BCAP31 BCAT1 BCCIP BCL2L13 BCLAF1 BCOR BDH2 BET1 BEX4 BIRC6 BLOC1S1 BLVRA BMPR1A BNIP1 BNIP2 BOP1 BPGM BPNT1 BRAP BRAT1 BRCC3 BRI3BP BRIP1 BRK1 BSG BTBD1 BTF3 BTF3L4 BTN2A1 BUB1 BUB1B BUB3 BUD23 BUD31 BYSL BZW1 BZW2 C19orf53 C1orf115 C2CD5 C5orf15 C6orf89 C9orf72 CA2 CA8 CACTIN CACUL1 CACYBP CAD CADM1 CALCOCO2 CALR CALU CANX CAPN15 CAPRIN1 CAPZB CARD6 CARM1 CASC3 CASK CAV1 CBFA2T3 CBR1 CBS CBX1 CBX3 CBX5 CBX6 CCAR1 CCAR2 CCDC102B CCDC12 CCDC138 CCDC150 CCDC47 CCDC50 CCDC6 CCDC71L CCDC8 CCDC86 CCNH CCNK CCNT1 CCT2 CCT3 CCT4 CCT5 CCT6A CCT7 CCT8 CD151 CD276 CD2AP CD320 CD46 CDC123 CDC20 CDC23 CDC27 CDC34 CDC37 CDC42 CDC42BPB CDC5L CDC73 CDCA8 CDH12 CDH2 CDIP1 CDIPT CDK2 CDK4 CDK5RAP3 CDK6 CDKAL1 CDO1 CDYL CEBPZOS CECR2 CELF1 CENPE CENPF CENPH CENPI CENPK CEP131 CEP170 CEP250 CEP290 CEP55 CEP78 CERS2 CFAP20 CFAP36 CFDP1 CFL1 CHAC2 CHAF1A CHAF1B CHD1 CHD4 CHD7 CHEK1 CHIC2 CHMP1A CHMP1B CHORDC1 CHP1 CHRNA5 CHST14 CHTOP CIAO1 CIAPIN1 CIB1 CIMIP2B CISD2 CKAP2 CKB CKS1B CKS2 CLCC1 CLDN12 CLIC1 CLIC4 CLINT1 CLN3 CLNS1A CLP1 CLPTM1 CLPTM1L CLTA CLTB CLTC CLUH CMAS CMIP CMPK1 CMSS1 CMTR1 CNBP CNN2 CNNM4 CNOT1 CNOT10 CNOT9 CNP COA3 COL6A6 COMMD4 COMMD6 COMT COPA COPB1 COPE COPG1 COPG2 COPS2 COPS3 COPS5 COPS7A COPS7B COPZ1 COX6B1 COX6C COX7B COXFA4 CPNE1 CPNE3 CPSF2 CPSF3 CPSF6 CPSF7 CPT1A CRABP2 CRIPT CS CSDE1 CSE1L CSNK1A1 CSNK2B CSPG5 CSTB CSTF2 CSTF2T CTBP2 CTCF CTDNEP1 CTNNA1 CTNNB1 CTNND1 CTR9 CTXN1 CUEDC1 CUEDC2 CUL1 CUL2 CUL3 CUL4B CUL5 CUL9 CUTA CUTC CYB5A CYB5B CYB5R3 CYP51A1 CYRIB CZIB DACH1 DAG1 DARS1 DARS2 DBI DBNL DCAF15 DCAF5 DCAF6 DCAF7 DCAKD DCPS DCTN2 DCTN4 DCUN1D1 DCUN1D5 DDB1 DDI2 DDIT4 DDOST DDR1 DDR2 DDX1 DDX17 DDX21 DDX23 DDX39B DDX46 DDX5 DDX50 DDX54 DEK DESI1 DESI2 DEUP1 DFFA DFFB DGCR8 DHCR7 DHRS7 DHX15 DHX29 DHX32 DHX36 DHX40 DHX9 DIAPH1 DIMT1 DIP2B DIRAS1 DIS3 DKC1 DLG1 DNAJA1 DNAJA2 DNAJB1 DNAJB12 DNAJB2 DNAJB6 DNAJC1 DNAJC11 DNAJC21 DNAJC30 DNAJC5 DNAJC7 DNAJC8 DNAJC9 DNM1L DNMT1 DNTTIP2 DPAGT1 DPF2 DPH1 DPY30 DPYSL2 DRG1 DSG2 DSP DSTN DTNA DUSP14 DUT DYNC1H1 DYNC2I1 DYNLL1 DYNLRB1 DYNLT1 DZIP3 ECD ECHS1 EDF1 EDRF1 EEA1 EEF1B2 EEF1D EEF1G EEF2 EEF2K EFHD2 EFNB1 EFTUD2 EHD1 EHD4 EHMT1 EID1 EIF1 EIF1AX EIF2B1 EIF2B2 EIF2S1 EIF2S2 EIF2S3 EIF3A EIF3B EIF3D EIF3E EIF3G EIF3I EIF3K EIF3L EIF3M EIF4A1 EIF4A3 EIF4G1 EIF4H ELAVL1 ELOC ELP2 ELP3 EMC3 EMC7 EMC8 EMD EMG1 EML3 EML4 ENAH ENO1 ENSA ENY2 EPB41 EPB41L2 EPB41L3 EPB41L5 EPHA2 EPHA7 EPN1 EPN2 EPRS1 EPS15 EPS15L1 ERBIN ERCC1 ERCC2 ERCC6 ERGIC3 ERH ESD ESYT1 ESYT2 ETF1 ETFA ETNK1 EWSR1 EXOSC10 EXOSC3 EXOSC5 EZR FAABTP FABP5 FADD FADS1 FADS2 FAF1 FAF2 FAM162A FAM171A2 FAM50A FANCD2 FANCI FARSB FASN FAXC FBL FBXL6 FBXO3 FBXO39 FBXO42 FBXO9 FDPS FEN1 FHL1 FIP1L1 FIRRM FIS1 FKBP1A FKBP3 FKBP4 FKBP5 FKBP8 FLII FLNA FLNB FLOT2 FLVCR1 FMR1 FN3KRP FOCAD FOXC1 FRG1 FSD1 FTSJ3 FUBP1 FUNDC1 FUNDC2 FXR1 FYN FZD1 FZD7 FZR1 G2E3 G3BP1 GABARAPL2 GABPA GANAB GAPDH GAR1 GART GATAD2A GBF1 GCN1 GDI1 GDI2 GDPD1 GDPD3 GEMIN5 GEMIN6 GEMIN8 GFUS GGA1 GGA3 GGCT GGCX GGPS1 GID8 GIGYF2 GINM1 GINS1 GIPC1 GJA1 GKAP1 GLMP GLO1 GLOD4 GLRX3 GLTP GLUL GLYR1 GMNN GMPS GNA11 GNA13 GNAI1 GNAI3 GNAQ GNAS GNB1 GNB2 GNE GNG12 GNG4 GNG5 GNL2 GNL3 GOLGA7 GOLM1 GOLT1B GOSR1 GOSR2 GPAT4 GPATCH3 GPI GPM6A GPM6B GPR107 GPR179 GPRASP3 GPS1 GRAMD1C GRB2 GRIPAP1 GRSF1 GSPT1 GSR GSTA4 GSTO1 GSTP1 GTF2B GTF2H3 GTF2H5 GTF2I GTF3C1 GTF3C3 GTF3C4 GYS2 H1-0 H1-1 H1-10 H1-2 H1-3 H1-4 H2AC21 H2AX H2BC13 H2BC5 H4C1 HACD3 HARS1 HARS2 HAT1 HAX1 HBS1L HCFC1 HDAC1 HDAC2 HDGF HDGFL2 HEATR1 HECTD1 HECTD3 HELLS HERC1 HERC2 HERC3 HERC4 HGS HIBCH HINT1 HINT3 HIRIP3 HIVEP2 HK1 HK2 HLA-C HLTF HM13 HMG20B HMGB1 HMGB2 HMGB3 HMGCR HMGN1 HMGN2 HMGN3 HMGN5 HNRNPA0 HNRNPA1 HNRNPA2B1 HNRNPA3 HNRNPAB HNRNPC HNRNPD HNRNPDL HNRNPF HNRNPH3 HNRNPK HNRNPL HNRNPM HNRNPR HNRNPU HNRNPUL1 HOXA13 HOXD13 HPF1 HPRT1 HSD17B11 HSD17B12 HSDL1 HSF2 HSP90AA1 HSP90AB1 HSP90B1 HSPA4 HSPA4L HSPA5 HSPA6 HSPA8 HSPA9 HSPB1 HSPD1 HSPE1 HSPH1 HTATIP2 HTATSF1 HUWE1 IARS1 IDE IER3IP1 IFNGR1 IFT38 IGF2BP1 IGF2BP2 IGF2BP3 IK IKBIP IKBKG ILF2 ILF3 ILRUN IMPACT IMPDH1 IMPDH2 INSR INTS7 INTS9 IPO11 IPO5 IPO7 IQGAP1 IREB2 IRF2BP1 IRS4 ISCU IST1 ISYNA1 ITCH ITGB1 ITM2B ITM2C ITPA ITPRID2 ITSN2 JAK1 JAM3 JMJD4 JOSD1 JPT1 KAT2A KAT7 KCTD10 KCTD3 KCTD5 KDM1A KDM1B KDM4B KDM5B KHDC3L KHDRBS1 KHNYN KHSRP KIDINS220 KIF11 KIF22 KIF23 KIF2C KIF5B KIFC1 KIN KIRREL1 KLHL11 KLHL7 KLRG2 KMT2A KMT5A KPNA2 KPNA5 KPNA6 KPNB1 KRAS KRR1 KTN1 L3MBTL2 L3MBTL3 LAGE3 LAMP2 LAMTOR1 LANCL1 LAPTM4A LARP1 LARP4 LARP4B LARS1 LAS1L LASP1 LBR LDAF1 LDB1 LDHA LDHB LDLRAP1 LEO1 LIN7C LLGL1 LMAN1 LMAN2 LMBRD1 LMCD1 LMF2 LMNA LMNB1 LMNB2 LOXL4 LRBA LRP1 LRR1 LRRC41 LRRC42 LRRC57 LRRC59 LRRCC1 LRSAM1 LRWD1 LSM12 LSM7 LSS LTA4H LTN1 LUC7L LUC7L3 LYN LZTFL1 MACROH2A1 MACROH2A2 MAD1L1 MAD2L1 MAD2L2 MADD MAEA MAGED1 MAGED2 MAGED4 MANEA MANF MAP2K3 MAP2K6 MAP3K5 MAP4 MAPK14 MAPRE1 MARVELD2 MAT2A MATR3 MAX MAZ MBD3 MBIP MCL1 MCM10 MCM2 MCM3 MCM3AP MCM4 MCM5 MCM6 MCM7 MCMBP MCTS1 MDH1 MDH2 MDN1 MED10 MED14 MED16 MED18 MED28 MED30 MED4 MED6 MED9 MELK MERTK MET METTL5 MFN2 MFSD1 MGA MGST2 MIA3 MIB1 MID1 MID1IP1 MINDY2 MINDY3 MIS18A MKI67 MKRN1 MLLT11 MMGT1 MOAP1 MORC3 MORF4L1 MORF4L2 MOV10 MPHOSPH6 MPP2 MPZL1 MRE11 MRFAP1L1 MRPL20 MRPL50 MRPS18C MSH6 MSMO1 MSN MTA2 MTAP MTCH2 MTDH MTF2 MTHFD1 MTHFD1L MTHFD2 MTOR MTPN MTR MTREX MTURN MTX1 MYBBP1A MYC MYCBP MYCBP2 MYH9 MYL6 MYO1B MYO6 MYSM1 MZT1 NAA10 NAA15 NAA16 NAA50 NACA NAE1 NAIP NANS NAP1L1 NAP1L4 NAPEPLD NAPG NASP NAXE NCAM1 NCAPG NCAPG2 NCAPH NCBP1 NCDN NCKAP1 NCLN NCR3LG1 NDC1 NDFIP1 NDUFA10 NDUFA8 NDUFB6 NEB NEFM NEIL3 NEK6 NEK9 NEURL4 NF2 NFRKB NGLY1 NHP2 NIBAN2 NIP7 NISCH NMD3 NME3 NMNAT1 NOAZFP NOC2L NOL11 NOLC1 NONO NOP14 NOP56 NOP58 NPDC1 NPLOC4 NPM1 NRAS NRDC NRP1 NRSN2 NSD2 NSDHL NSFL1C NSG1 NSMCE4A NSUN2 NT5DC1 NTPCR NUB1 NUCKS1 NUCLEOLIN NUDC NUDCD2 NUDT16L1 NUDT21 NUDT5 NUDT6 NUF2 NUMA1 NUP107 NUP133 NUP153 NUP155 NUP160 NUP188 NUP205 NUP37 NUP50 NUP85 NUP93 NUP98 NUS1 NUSAP1 OBSL1 OCIAD1 OCLN OCRL ODF2L OGA OGFR OGT OLA1 OPTN ORC1 ORC2 OSBPL3 OSGEP OSTC OSTF1 OSTM1 OTUB1 OTUB2 OTUD5 OTUD6B OTUD7B OTULIN P4HB PA2G4 PABPC1 PABPC4 PABPN1 PACSIN3 PAF1 PAFAH1B1 PAFAH1B2 PAFAH1B3 PAICS PAM PARK7 PARN PARP1 PARP15 PARP2 PBRM1 PCBP1 PCBP2 PCDH20 PCGF6 PCM1 PCMT1 PCNA PDAP1 PDCD10 PDCD5 PDCD6IP PDE12 PDE4DIP PDE9A PDIA3 PDIA4 PDIA6 PEBP1 PELO PEX19 PFDN1 PFDN2 PFDN4 PFDN5 PFDN6 PFKFB3 PFN1 PGAM1 PGAM5 PGD PGK1 PGM1 PGM3 PGRMC1 PHACTR1 PHB2 PHF10 PHF14 PHF20L1 PHF5A PHF6 PHGDH PHIP PHKB PI4K2A PI4K2B PI4KA PIBF1 PICK1 PIEZO1 PIGH PIGL PIM3 PIN4 PIP5K1A PIP5K1C PITPNB PIWIL4 PKM PKN2 PLAA PLCXD1 PLD2 PLD3 PLEKHA1 PLEKHO1 PLK1 PLLP PLPBP PLPP3 PLS3 PLSCR1 PLXDC2 PMAIP1 PML PMM1 PNMA1 PNMA2 PNMA8A PNN PODXL2 POGK POLE POLI POLR1B POLR2A POLR2B POLR2F POLR2H POLR2K POLR3A POLR3B POLR3E POM121C POMP POP7 POU3F4 PPA1 PPDPF PPIA PPIB PPID PPIE PPIF PPIH PPIL4 PPM1G PPP1CA PPP1CC PPP2CA PPP2CB PPP2R1A PPP3CA PPP4C PPP4R3A PPP5C PRAF2 PRAME PRDX1 PRDX2 PRDX3 PRDX4 PRDX6 PREPL PRKAG1 PRKAR1A PRKCH PRKDC PRMT1 PRMT5 PRPF19 PRPF40A PRPF8 PRPSAP1 PRXL2A PSAT1 PSENEN PSIP1 PSMA1 PSMA2 PSMA3 PSMA4 PSMA5 PSMA6 PSMA7 PSMB1 PSMB2 PSMB3 PSMB4 PSMB5 PSMB6 PSMB7 PSMC1 PSMC2 PSMC3 PSMC4 PSMC5 PSMC6 PSMD1 PSMD10 PSMD12 PSMD13 PSMD14 PSMD2 PSMD3 PSMD4 PSMD6 PSMD7 PSMD8 PSME3 PSME3IP1 PSMG1 PSMG2 PSMG3 PSPC1 PTBP1 PTDSS1 PTGES2 PTGES3 PTMA PTMS PTOV1 PTP4A1 PTP4A2 PTPN23 PTPRF PTRH2 PTTG1 PUF60 PWP1 PYGL PYROXD1 QPCTL RAB11A RAB11B RAB11FIP1 RAB11FIP5 RAB13 RAB14 RAB18 RAB1A RAB21 RAB2A RAB32 RAB34 RAB39B RAB3GAP1 RAB5B RAB5C RAB7A RAB8A RAB9A RAB9B RABAC1 RABEP1 RABEP2 RABGEF1 RABGGTB RABL3 RAC1 RACGAP1 RACK1 RAD1 RAD18 RAD21 RAD23A RAD23B RAD50 RAD51AP2 RADX RAE1 RAI14 RALA RALY RAN RANBP1 RANBP2 RANGAP1 RARS1 RASA3 RBBP4 RBBP7 RBBP9 RBM14 RBM17 RBM22 RBM26 RBM27 RBM39 RBMX RBX1 RCC1 RCC2 RCCD1 RCHY1 RDH11 RDX RECQL REEP1 REEP2 REEP3 REEP5 RER1 RERE RFC1 RFC2 RFC3 RFC4 RFC5 RFNG RFT1 RHOA RHOBTB3 RIF1 RIMOC1 RING1 RIOK3 RIOX2 RLIM RMI1 RNASEH2A RNASEH2C RNF114 RNF122 RNF123 RNF126 RNF13 RNF166 RNF167 RNF168 RNF169 RNF170 RNF185 RNF187 RNF19A RNF2 RNF213 RNF220 RNF25 RNF26 RNF41 RNF5 RNH1 RO60 RP2 RPA1 RPA2 RPA3 RPL10 RPL10A RPL11 RPL12 RPL13 RPL14 RPL15 RPL18 RPL18A RPL19 RPL22 RPL23 RPL23A RPL24 RPL26 RPL27 RPL28 RPL29 RPL3 RPL30 RPL31 RPL34 RPL35 RPL35A RPL36 RPL4 RPL5 RPL6 RPL7 RPL7A RPL7L1 RPL8 RPL9 RPLP0 RPLP1 RPLP2 RPN1 RPP25L RPP30 RPRD1A RPS10 RPS10-NUDT3 RPS11 RPS12 RPS13 RPS14 RPS15 RPS16 RPS18 RPS19 RPS2 RPS20 RPS21 RPS23 RPS24 RPS25 RPS26 RPS27 RPS27A RPS27L RPS28 RPS3 RPS3A RPS4X RPS5 RPS6 RPS7 RPS8 RPS9 RRM1 RRM2 RRP12 RRP15 RRP1B RRP36 RRP7A RSF1 RSL1D1 RSL24D1 RTCB RTRAF RUVBL1 RUVBL2 RYBP RYK S100A10 S100A11 SAAL1 SAE1 SALL2 SAMHD1 SAP18 SAP30 SAP30BP SAR1A SARNP SART1 SART3 SBDS SC5D SCAF1 SCAF4 SCAMP1 SCAMP2 SCAMP3 SCAMP4 SCD SCFD2 SCLY SCOC SCRIB SCYL3 SDC2 SDC4 SDCBP SDHB SEC13 SEC14L1 SEC22B SEC23B SEC23IP SEC31A SEC62 SEC63 SELENOK SELENOS SENP1 SEPHS1 SERBP1 SERF2 SERINC1 SERPINH1 SESN2 SET SETD4 SF1 SF3A1 SF3B1 SF3B2 SF3B3 SF3B6 SFN SFPQ SFT2D2 SFXN1 SGMS2 SGPL1 SGTA SH3BGRL3 SH3BP5 SH3GL1 SH3GLB1 SHARPIN SHCBP1 SHISA8 SHKBP1 SHMT1 SHMT2 SIN3A SIRT1 SIVA1 SKIC3 SKIC8 SKP1 SLC12A2 SLC12A4 SLC12A7 SLC16A1 SLC16A9 SLC18B1 SLC19A1 SLC1A3 SLC1A4 SLC1A5 SLC20A1 SLC20A2 SLC22A5 SLC25A11 SLC25A17 SLC25A22 SLC25A5 SLC25A6 SLC26A11 SLC26A6 SLC27A4 SLC29A1 SLC2A1 SLC35B2 SLC35C1 SLC35E1 SLC35E2B SLC35F2 SLC37A4 SLC38A1 SLC38A2 SLC38A3 SLC39A14 SLC39A3 SLC3A2 SLC43A1 SLC43A2 SLC46A1 SLC4A2 SLC4A7 SLC52A2 SLC5A3 SLC5A6 SLC6A11 SLC6A15 SLC6A6 SLC6A8 SLC7A1 SLC7A11 SLC7A2 SLC7A3 SLC7A5 SLC9A1 SLC9C2 SLCO4A1 SLITRK6 SLK SMARCA4 SMARCA5 SMARCB1 SMARCC1 SMARCC2 SMARCD1 SMARCE1 SMC1A SMC2 SMC3 SMC4 SMCHD1 SMIM14 SMPD4 SMU1 SNAP23 SNAP29 SND1 SNF8 SNRNP200 SNRNP40 SNRNP70 SNRPA SNRPA1 SNRPB2 SNRPC SNRPD2 SNRPD3 SNRPE SNRPF SNU13 SNW1 SNX2 SNX6 SOD1 SOX6 SPAG7 SPART SPATA31E1 SPC24 SPCS1 SPDL1 SPG21 SPINT2 SPRTN SPTAN1 SPTBN1 SPTLC1 SQLE SQSTM1 SRGAP2 SRI SRP14 SRP54 SRP68 SRP72 SRP9 SRPK1 SRPRB SRRM2 SRRT SRSF1 SRSF3 SRSF4 SRSF5 SRSF6 SRSF7 SRSF9 SS18 SSB SSBP1 SSR3 SSR4 SSRP1 SSU72 STAM STAM2 STAMBP STAT3 STAU1 STEAP3 STEEP1 STIP1 STK25 STMN1 STMN3 STRAP STT3A STT3B STUB1 STX10 STX12 STX18 STX4 STX6 STX7 STXBP2 STXBP3 SUB1 SUFU SUGT1 SUMO1 SUMO2 SUMO3 SUN1 SUPT16H SUPT4H1 SUPT6H SUSD5 SUV39H1 SUV39H2 SUZ12 SV2A SWAP70 SYAP1 SYNCRIP SYNE2 SYNGR1 SYNGR2 SYS1 SYVN1 TAB1 TACC3 TAF5L TAGLN2 TALDO1 TANK TAOK1 TAP2 TARBP1 TARDBP TARS1 TASOR TAX1BP1 TBC1D15 TBC1D23 TBC1D31 TBC1D4 TBCA TBCB TBP TCAF1 TCEAL1 TCEAL4 TCEAL9 TCERG1 TCF25 TCOF1 TCP1 TDP2 TECR TERF1 TERF2IP TEX264 TFAM TFG TFIP11 TFRC TGFBR1 TGS1 THEM6 THG1L THOC2 THOC3 THOC6 THRAP3 THTPA TIAL1 TIMCC TIMM10 TIMM13 TIMM50 TIMM8A TIMM8B TIPIN TIPRL TJP1 TK1 TKT TLE3 TM7SF3 TM9SF2 TM9SF3 TMA7 TMBIM6 TMCO1 TMED5 TMEM106B TMEM109 TMEM115 TMEM126B TMEM128 TMEM129 TMEM165 TMEM184C TMEM185B TMEM192 TMEM205 TMEM209 TMEM230 TMEM45A TMEM59 TMEM65 TMEM67 TMEM70 TMEM87A TMPO TMUB1 TMUB2 TMX1 TMX2 TNFRSF10B TNIP1 TNKS TNKS2 TNPO1 TOLLIP TOM1 TOM1L1 TOM1L2 TOMM20 TOMM70 TOP1 TOP2A TOP2B TOPORS TP53 TP53BP2 TPI1 TPR TPT1 TPX2 TRA2A TRA2B TRAF2 TRAF3 TRAF7 TRAFD1 TRAPPC1 TRAPPC13 TRAPPC2L TRAPPC3 TRAPPC5 TRIM11 TRIM28 TRIM32 TRIM4 TRIM65 TRIP11 TRIP12 TRIR TRMT112 TRMT1L TRPC4AP TRPM7 TRRAP TSC22D3 TSG101 TSLIG3A TSN TSNAX TSPAN6 TSPYL1 TTC3 TTC4 TTN TUBB TUBB4B TUBE1 TUFM TUT4 TXLNA TXLNG TXN TXNDC17 TXNL1 TXNL4A TXNRD1 TXNRD3 TYK2 TYMS TYRO3 U2AF2 UAP1 UBA1 UBA2 UBA3 UBA52 UBA6 UBAC1 UBAP1 UBAP2L UBE2A UBE2C UBE2D1 UBE2D2 UBE2D3 UBE2E1 UBE2E3 UBE2G1 UBE2G2 UBE2J1 UBE2J2 UBE2K UBE2M UBE2N UBE2O UBE2Q1 UBE2R2 UBE2S UBE2T UBE2V2 UBE2Z UBE3A UBE3C UBE4B UBFD1 UBL4A UBL5 UBL7 UBQLN1 UBQLN2 UBR1 UBR2 UBR4 UBR5 UBR7 UBTD2 UBTF UBXN1 UBXN2A UBXN4 UBXN7 UCHL1 UCHL3 UCHL5 UCK2 UFC1 UFD1 UFSP2 UGGT2 UHRF1 UIMC1 UNC45A UNC5C UPF1 UQCRB UQCRC2 URB2 USF2 USF3 USO1 USP1 USP10 USP11 USP13 USP14 USP16 USP22 USP24 USP25 USP28 USP33 USP34 USP36 USP38 USP47 USP48 USP5 USP7 USP9X UTP18 UTP4 UTRN UXT VAMP7 VAMP8 VANGL1 VANGL2 VAPA VAPB VARS1 VAT1 VBP1 VCL VCP VCPIP1 VDAC1 VDAC2 VDAC3 VIM VMA12 VPS13A VPS26A VPS33A VPS39 VPS45 VPS4B VPS53 VTI1B WBP11 WBP2 WDFY4 WDR11 WDR26 WDR35 WDR43 WDR44 WDR48 WDR5 WDR6 WDR75 WDR77 WDR82 WIZ WLS WRAP73 WRNIP1 WTAP WWC1 WWP1 XIAP XPC XPO1 XPO5 XPOT XPR1 XRCC4 XRCC5 XRCC6 XRN2 YAP1 YARS1 YBX1 YBX3 YEATS4 YIF1B YIPF4 YKT6 YOD1 YTHDC2 YTHDF2 YWHAB YWHAE YWHAG YWHAH YWHAQ YWHAZ YY1 ZC3H14 ZC3H15 ZCCHC24 ZEB1 ZER1 ZFAND2B ZFAND6 ZFTRAF1 ZFYVE16 ZFYVE28 ZMAT2 ZMPSTE24 ZMYM1 ZMYM3 ZMYM4 ZMYND11 ZNF207 ZNF24 ZNF280C ZNF37A ZNF451 ZNF512 ZNF518A ZNF598 ZNF623 ZNF675 ZNF711 ZNF768 ZNF775 ZNHIT6 ZNRD2 ZPR1 ZRANB1 ZRANB2 ZUP1 ZWINT ZZEF1

Column: 41467_2020_20509_MOESM8_ESM.xlsx-D_-_cycling_diGly_sites-Genes
Caption: and further confirmed by PER1 and CLOCK oscillations in our proteome data (Supplementary Fig. **5**)  Supplementary Data 5
Genes (578): ABCC3 ABCC4 ABCC5 ABCG1 ABHD17B ABLIM1 ACLY ACSL3 ACSL4 ACTG1 ACTN1 ACVR1 ADCY7 AHNAK AIFM2 ALDH3B1 AMOTL2 ANKRD13A AP1G1 AP1M1 AP2M1 AP3B1 API5 APOL6 ARF6 ARFGAP2 ARRB2 ATP10D ATP11A ATP1A1 ATP2B1 ATP2B4 ATP5F1C ATP7A ATXN10 AUP1 AZI2 BAG5 BEX4 BLTP2 C2CD5 C3orf38 CADM4 CALCOCO2 CALU CAVIN1 CAVIN2 CCDC50 CCDC6 CCND2 CCT2 CCT5 CCT6A CD151 CD276 CDC37 CDC42 CDK1 CDKN3 CELF1 CENPC CENPI CENPL CEP131 CEP192 CETN2 CHMP6 CHORDC1 CHP1 CISD2 CKLF CLIC4 CLINT1 CLN3 CLTA CLTC CNN1 CNP COMT COPA COX7B COXFA4 CRABP2 CROCC CS CSDE1 CTAG2 CTBP1 CTNNB1 CTNND1 CUL4A CUL7 CUTA CYP4F11 CYRIB DARS1 DBI DCUN1D1 DDB1 DDR1 DDX19A DDX39B DDX5 DENND4C DGKZ DHCR24 DNAJA1 DNAJA2 DNAJB12 DNAJC5 DNAJC7 DRG1 DST DUSP14 DUSP3 EEF1D EEF1G EHHADH EIF2AK2 EIF3B EIF3I EIF4G1 EIF5A ELFN1 ELFN2 EMB ENO1 EP300 EPB41L2 EPB41L3 EPB41L5 EPHB3 EPS15 EPS15L1 ERBB2 EZR FADS2 FAM111B FAS FASN FAT1 FHL2 FIP1L1 FKBP1A FKBP3 FKBP4 FKBP5 FLII FLNA FLNB FLYWCH2 FMNL3 FSIP1 FXYD6 GALE GART GCAT GDI2 GDPD5 GEMIN5 GJA1 GLYR1 GMPS GNA11 GNAI3 GNAO1 GNAS GNG5 GNPAT GOLGA7 GPAA1 GPM6B GPRASP3 GRAMD4 GSTK1 GSTO1 GTF2B H1-10 H2AC20 H2BC13 H2BC14 HAS2 HDAC2 HDGF HDGFL2 HDGFL3 HERC2 HERC4 HIP1 HMGB1 HMGB2 HMGB3 HMGN2 HMMR HNRNPH2 HNRNPH3 HNRNPK HNRNPR HNRNPU HPS5 HSD17B4 HSDL1 HSP90AA1 HSP90AB1 HSPA4 HSPA5 HSPA8 HSPH1 IL18 ILDR2 ILK IQGAP1 IRF2BP1 ITGA6 ITM2B ITPA JAK1 KHDRBS1 KHNYN KIDINS220 KIF11 KIF23 KIF2C KIF5B KRAS KRT17 KSR1 LANCL1 LAPTM4A LAYN LDHB LMBRD1 LMNA LMNB1 LSM12 LYN MACROH2A1 MACROH2A2 MAGEA4 MAGED1 MAGED2 MAGED4 MAP2K3 MAP4 MAP7D1 MARVELD1 MAT2A MATR3 MCM5 MCTS1 MDH1 MICALL1 MINDY2 MIS18A MKI67 MOSPD2 MPZL1 MSH6 MSN MTHFD1 MVP MYC MYH9 MYO1B MYO1C MYOF NAA15 NASP NAV2 NCAPH NDC80 NDRG1 NEDD4L NEDD8 NEMF NF2 NHERF1 NIBAN2 NLGN2 NOLC1 NONO NPM1 NPR2 NRAS NRDC NSG1 NSUN2 NUB1 NUCLEOLIN NUDT21 NUMA1 NUP50 NUP85 NUP93 OCIAD1 OCRL ORAI2 ORC2 OTUD5 OTUD6B OTUD7B PABPC1 PACSIN3 PAPSS1 PAXBP1 PCBP2 PCDHB14 PCDHB5 PCDHGC3 PCNA PCNP PCNX3 PEX14 PGD PI4K2A PI4KA PIP5K1A PITPNA PJA2 PKM PKN2 PLAA PLCD1 PLCG1 PLD1 PLD2 PLEC PLEKHA5 PLEKHG2 PLPP3 PLXNB2 PML POLR1A POLR2F POLR3D POTEF PPIB PPID PPIF PPIH PPP1R7 PPP2R1A PPP3CA PRDX6 PRKACA PRKAR1A PRKCA PRKDC PRXL2B PSD3 PSEN1 PSMC1 PSMC2 PSMC3 PSMC4 PSMC5 PSMC6 PSMD3 PSMD6 PSME3 PSMG2 PTBP1 PTGES3 PTK7 PTMS PTPN23 PTPRE PTTG1IP RAB10 RAB13 RAB21 RAB24 RABAC1 RABGGTB RAC1 RAD21 RALA RANBP1 RANGAP1 RAP2C RASA3 RASA4B RBCK1 RBM25 RCC1 RCC2 RCN1 RDX RFTN1 RIOK3 RNF114 RNF167 RNF19A RNF213 RNF5 RNMT ROR2 RP2 RPL11 RPL13A RPL14 RPL15 RPL19 RPL22 RPL22L1 RPL24 RPL27A RPL30 RPL4 RPL5 RPL6 RPL9 RPS24 RPS27A RPS28 RPS3 RPS4X RPS8 RRM1 RRP36 RSL24D1 RTN4 RTRAF RYBP S100A10 SARAF SCAMP1 SCAMP2 SCAMP3 SCN2B SCRIB SDC1 SEC62 SELENOK SEMA4B SERBP1 SEZ6L2 SF3B4 SH3BP5 SHKBP1 SIN3A SLC12A2 SLC12A4 SLC12A7 SLC16A1 SLC16A7 SLC19A1 SLC1A4 SLC1A5 SLC20A1 SLC20A2 SLC26A6 SLC29A1 SLC2A12 SLC30A1 SLC38A2 SLC3A2 SLC43A1 SLC43A2 SLC43A3 SLC44A1 SLC45A4 SLC52A2 SLC5A3 SLC6A17 SLC6A9 SLC7A1 SLC7A11 SLC7A5 SLFN12 SMARCA5 SMARCD2 SMC5 SMN1 SNAP23 SNF8 SNRNP35 SNU13 SPART SPTBN1 SRP14 SRP54 SRPK2 SRRM2 SRSF5 ST13 STAG2 STAM STAM2 STAMBP STON2 STX4 SUMO3 SVIP TAB2 TAX1BP1 TBC1D10A TBCC TCAF1 TCOF1 TFG TGFBR2 TLE3 TMED9 TMEM115 TMEM237 TMEM41B TMEM45A TMEM65 TMEM87A TMPPE TMUB1 TNFRSF12A TOM1 TOM1L2 TOP2A TP53I11 TP53INP2 TRAPPC5 TRIP10 TRIP12 TRRAP TSPYL1 TSPYL2 TTPAL TUFM TULP4 TXN TYMS U2AF2 UBA1 UBA3 UBE2B UBE2D1 UBE2K UBE2L3 UBE2N UBE2S UBE2Z UBE3A UBFD1 UBQLN2 UBR2 UBR5 USP13 USP24 USP25 USP6NL USP9X VANGL2 VAT1 VCL VCP VLDLR VPS13A VPS26A VPS54 VTI1A WBP11 WDR43 WDR6 WDR70 WDR77 WDR82 XRCC5 YAP1 YES1 YWHAE YWHAH YWHAQ YWHAZ ZDHHC2 ZDHHC20 ZFAND5 ZFTRAF1 ZFYVE16 ZNF185 ZNF638

Column: 41467_2020_20509_MOESM8_ESM.xlsx-E_-_cycling_Protein-Genes
Caption: and further confirmed by PER1 and CLOCK oscillations in our proteome data (Supplementary Fig. **5**)  Supplementary Data 5
Genes (140): ABCD3 AK2 ALB ALDH2 ANK2 ANXA3 ANXA7 APEX1 ARMH3 ARVCF ATP5F1C ATXN7L3B AUH BICD1 BKGD CALD1 CARD10 CAVIN2 CCNA2 CD9 CDK6 CKAP4 CLIC4 COL16A1 CORO1C COX7B CTSL DDAH1 DHFR DST DYSF EIF3E ENAH ENPP1 EPHB4 EXOSC2 FBN2 FDXR FIGNL1 FLNB FLNC FOSL2 G3BP2 GDE1 GDI2 GIGYF2 GLIPR2 GPRC5A GUK1 HAPLN1 HAUS7 HIP1R HMGB3 HSF1 HYPK IFT140 IFT74 IKBKB IMMT ITGA2 JUNB KIF18B KIF22 KIRREL1 KRT80 LAYN LEMD2 LRRC20 LRRN1 MACF1 MANF MAP3K7CL MCM9 MCUR1 MED12 MRPL20 MTAP MYO1D MYOF NCAM1 NDUFAF4 NEDD1 NLE1 NUBPL NUMA1 OCLN OSBPL5 PA2G4 PCK2 PDE1C PDGFRB PEA15 PFN3 PGM5 PHB1 PIGBOS1 PKIB PLOD2 PPP1R11 PPP1R14C PPP6R2 PRAF2 PRPS2 PSMA3 PSME3 PYCR3 RAI14 RAPH1 RDH11 REEP6 RFTN1 ROR1 RPL35A RPRD1B RPS10 RPS7 SACK1D SEPTIN6 SERPINH1 SFN SIGMAR1 SLC12A2 SLC5A3 SOD2 SPDL1 SRP14 SSC4D SYNPO TBC1D32 TBPL1 TEX264 TMEM35B TOMM34 TONSL TRMT1 TRMT1L TRRAP TUT1 UPP1 WDR54
